Paper: PMC4263189
Gene lists read by software from the paper's tables and supplementary files (Rummagene). Names were converted to human gene symbols, whatever the organism studied; row order is not kept.

Column: ncomms6531-s3.xlsx-Table_S2c-geneSymbol
Caption: Supplementary Dataset 2List of up- or down- regulated genes as obtained from microarray analysis in INTS11-KD, INTS3-KD, NELF-KD compared to scrambled control in triplicates (see Methods). List of differentially expressed genes as obtained by limma analysis of microarray data upon NELF-KD (B), INTS3-KD (C), INTS11-KD (D) or scrambled control performed from three independent experiments (see Supplementary Methods)
Genes (2188): TMEM42, VPS52, CCDC82, TRAM1, FAM20B, PRICKLE4, HIBADH, NVL, HEXIM2, IGF2R, ANXA9, FBXL18, TRIM56, SSX3, ANP32E, LY6E, NAPRT, TIPRL, PSMD12, TMEM141, BEX3, RAET1G, DPH3, MYO5B, DHRS3, TPM2, TENT2, H2AC17, LTAP1, EBAG9, AARS1, TRAF5, PTGR2, ATP6V1H, STMN1, RILP, H2BC9, CHMP2A, LRPAP1, TXNDC17, UST, PRKAB2, SESN3, KRCC1, SDCCAG8, PEF1, BAIAP2L2, HSP90AA1, BAG2, SLC38A10, ZFAND4, PFKP, BAG4, PCSK6, VPS36, IFT27, C19orf33, FAM120AOS, CGAS, WDR33, LIMA1, PDIA6, PGM2L1, PLXNA1, EXOSC4, UFD1, RAB31, BCKDHA, FOLR1, SPCS3, NPM1, PPIA, H3-5, TPM3, SPA17, EXT2, GLP2R, C2CD2, COPS6, PPME1, NME3, TMA7, DEGS1, PLA2G12A, NOL3, ALDH18A1, COG8, PDXK, CLDND1, ECH1, NOLC1, COMTD1, SELENOT, CYP19A1, TMEM234, SUPT20H, AMACR, PEX39, TMEM237, ARVCF, TMED1, CAVIN1, PDIA4, ACP6, DNAJC22, NFKB1, SIKE1, VAMP8, H1-0, PABIR2, ELOVL5, ZC3H12A, CHUK, CLN3, ZNHIT6, TCEAL8, SLC30A7, TOMM34, TXN, ANXA6, PLPP6, POLR3GL, DRAM1, CNNM2, FXN, NUP107, TNFAIP3, NAV2, NPTX1, PIGA, SNX13, PRADC1, AGTRAP, CFL2, SLC3A2, H2AC16, DDX17, PRRX2, CMTM6, PAX6, SSX2, BZW1, TYSND1, ECHDC2, MIS18A, PPCS, FGFR2, PSMC3IP, DNAJC12, SLC39A10, ALPK2, MAPRE1, JPT1, HOXC9, WBP1, BCAS2, AVPI1, CDR2, MRPS11, PIGX, CERCAM, TRMT10B, CAMK1D, BDP1, TIMM8B, CEPT1, H2AC12, REXO2, GBA1, H2AC6, IFI27, SELENOF, HGH1, DHTKD1, NTAQ1, WWOX, ZNF283, DENND1B, CARS1, OPA3, STOM, POLR1G, ANAPC11, TNFSF10, MGST3, CETN2, KIF1B, SFXN3, TUBA1B, H4C14, SNF8, PHYHD1, BTG3, CCT2, HAX1, HDHD5, PPP1R7, FHL2, CLIC1, MLST8, ZNHIT2, HOXA5, PDCD2, HEY1, ZC3HAV1, RAD23B, PCCB, ZNF761, ARV1, COMT, ZNF280D, UBASH3B, LAMP1, MRPL55, TMEM65, NME4, HMGCR, HDC, TGFBR1, C8orf33, HOOK2, H2BC26, GNG11, EIF4A3, CD164, NEFH, CD24, RAD54L, KCTD14, MSX1, PIGS, VLDLR, FKRP, UTP20, KIAA0040, NIBAN1, GRN, FZD5, PANX1, LNPK, TCEAL1, ERP44, MCL1, HEBP1, OARD1, ZNF772, TMEM67, H2BC3, PODXL2, CBY1, ATP2A2, CACNB2, MALSU1, SCARB1, SFXN4, TCTN1, DSEL, GPS1, KCTD9, GRK6, LSM4, TBC1D4, FAM50A, ATP6V1D, ORMDL2, PIGC, LPCAT2, SH3YL1, SMIM19, TCOF1, EIF3H, FAM3C, TWF1, GEMIN8, TM4SF1, CENPU, CCNC, HDAC1, NT5DC2, POLR2C, ING4, ERMARD, CCM2, TTL, SMPDL3B, ELL2, MCF2, ARHGEF28, UBE2C, LRFN3, EFEMP1, TUBB2B, HNRNPAB, DNAJC30, HECTD2, KATNBL1, ZCCHC10, DOCK6, SNAP25, ABHD14B, PURB, FADS3, PCGF5, P4HB, WIPF1, SSR4, KAZALD1, AOPEP, API5, TMC6, CDC42, CD47, CDK20, SMPD1, WHR1, ABCC3, AK4, PDK1, RGS2, KRT1, MTERF2, ELK4, HMGCL, MEMO1, COQ7, BDKRB2, C17orf75, SEC22B, DYNLT3, ZNF165, ZSCAN16, MIF4GD, PDP1, MED13L, ATG10, SLC39A6, ANKFY1, DNAL4, SLC6A6, LIF, MYG1, CHM, PEX10, ALDH6A1, RFXANK, PDCD5, METRNL, RPA2, KLHL24, SELENOP, ORMDL1, HSCB, CHCHD5, LRRC26, SUCO, CEACAM3, COX7A2L, PTGES, PTPMT1, ERO1A, ZNF691, HSPB1, SIRT5, WDR13, DNAJC10, VEGFB, TLCD1, PRKAR1B, DHDDS, PPP1R2, DHCR7, SP100, RNF19A, ACAD9, SLC35B2, ADI1, MAD2L1BP, ZNF639, MIMS2, RLIG1, NDUFS1, GTF3C2, HINT2, FAM133B, ENOX1, SURF2, RRP15, TMT1A, SLC38A1, TMEM40, CYB5R1, DDHD1, RGS20, GRB10, MTERF1, LMAN1, NARF, PTP4A2, CALCOCO2, SDF4, ZDHHC11, PHB1, PARP1, MRPL32, IDH2, ZNF684, NCKAP1, EXOSC6, CALD1, SMIM29, BPNT2, PET117, PPP1CB, PQBP1, FARP1, NDUFAF3, BBC3, PLOD2, HNRNPH2, FZD1, RDH14, PEX2, COQ4, SRRM1, DDX46, INKA2, HYOU1, FAM234A, BCLAF1, GGACT, UBE2S, MMP12, TRMT5, KLF9, NPR1, NSMCE1, DLX1, PCNP, PCSK9, COL15A1, NUP62CL, AQP3, NFU1, GOLGA4, D2HGDH, GON4L, ATP5MF, GPR107, ETS2, PIGM, SLC2A14, MTARC2, ASF1B, ANXA8L1, GPCPD1, DBP, PLEKHB2, RABL2A, PDE6A, NR4A2, ZNF831, TMEM69, BAMBI, LAPTM4B, GATAD1, PTBP3, ZNF23, AMZ2, PMVK, PSG1, COLGALT1, SLX1A, FZD2, CCDC28A, POLR3K, PPP1R35, FAM89B, FAM91A1, HDHD3, ACOT7, ABHD11, MMGT1, BCKDK, CCND1, HADH, PPIL3, DCUN1D5, MSRB3, LY6K, CPT2, FNTA, NDUFAF2, CDKN2B, KCNN4, IGSF3, LIAT1, TMEM70, STK16, NKD2, UROS, CMPK1, CYREN, GSS, SLPI, HSPH1, RPS6KB1, ZFC3H1, CDC50A, CGN, C1orf53, GLO1, CCN1, GSN, C11orf71, ENOSF1, UQCC2, AZIN1, CASP7, ZFPM1, WASHC5, WDR25, SF3B5, NDUFAF6, WWP2, RPL23, HEY2, SLC16A6, BTBD6, NDUFA7, CCNY, MARK1, NME1-NME2, PSEN2, ESS2, FBXO8, ADGRG2, ADAM9, UBE2F, H2BC13, PYCR1, PDZD11, ITGB3BP, MITD1, IFI16, KRT7, MTCL1, TFRC, BLOC1S1, HEXB, EXTL2, MRPL27, VDR, RGS3, XTBD1, DDX47, PLAC8, GAMT, RPRD1A, POLR2F, SLC27A3, NME1, CCDC59, TIMM17A, ASPNAT, TDP2, CLHC1, ANAPC16, UFC1, FBXO32, ARHGAP24, SELENOW, FBXO7, PEX6, SH3GL2, B4GALT1, ECM2, MRM2, THAP7, GINS2, H2BC17, SAPCD1, DIO2, KHSRP, PRR5L, PRIM1, GPR180, DCAF13, TCEAL4, PRR13, MRPS14, P4HA2, TSPAN14, TIPIN, TIMP3, BANP, RASGEF1A, WDR26, EMC9, CBS, PHYHIP, FBXO2, CHST14, CAV2, DCAF16, DPH5, H2AJ, SLC26A2, CHPF2, P2RX5, WRNIP1, H2AC18, TOP1MT, RRP7A, TVP23B, VAV3, ASMTL, MID1, SERPINE1, OCEL1, TGOLN2, ME1, CDK8, ANKRD10, PRKAG1, ZNF747, ATP5MC3, DNAJB6, LAMB1, TRIML2, SPTLC1, GFUS, CRYL1, NAA38, RAB6C, ADCY3, VIT, NFE2L2, ENSA, GGH, PCK2, LEMD1, ZDHHC5, INO80B, PTPRF, CSRNP2, SLC36A4, SDR16C5, YDJC, TARBP1, BBS4, IL17RB, DENR, ABT1, PGLS, ARPC1B, MRPS7, SEC23IP, BRI3BP, SAYSD1, RAB13, SLC2A3, MAD2L1, FAM219B, TCTA, DMAP1, TPD52, FERMT2, PLD3, TUBA1C, EIF3E, ARL2, TMEM256, VPS53, BBX, RNF38, GNL3L, B2M, NT5C2, AIG1, NQO1, GRB7, MYO10, ASPH, CDC25A, CENPM, NDUFV3, EXOSC5, DDA1, CUL4A, DCTN4, AP4M1, MGLL, BICD2, RTCA, SULT2B1, TMEM161B, FGF11, LEPROTL1, GTF2H1, CDCA4, KCTD20, TCTN3, SETD4, ZNF607, TCEAL9, NEU1, CDA, NKIRAS2, ZFAND6, KLHDC3, SWAP70, BPIFA2, DUSP22, EAPP, TCF19, MRPL57, IMPDH2, GABPB1, CHPT1, APPBP2, PNPLA4, TMEM132A, SOHLH2, ASAP1, ASB3, TMEM116, SMYD3, CUL4B, CRY1, KRABD4, PROSER1, MESP1, ZNF641, LMNTD2, DDIT3, RAB9A, TMEM45A, MAPK6, TUBB8, AHNAK2, AMY2A, NR4A1, LAGE3, DDX28, MFSD12, MZT2A, SNRPF, HPGD, LRP8, POLI, PRIMPOL, PRC1, JPH1, NIT1, HPDL, ADIPOR2, DCAF4L2, SESN1, FOLR3, EXOC8, SRSF9, ZNRD2, TMX1, UBE2J1, SERP1, KYAT3, SEPHS2, STAMBP, WDR36, NRP1, VCX3A, HMGN2, KHNYN, DGCR6, HIRIP3, SLC38A9, LARP1B, RPS12, LDHA, ZNF764, PANX2, SMG9, WDR73, PTPN6, C2orf68, PPP1CC, TRIM46, DPH7, PPA2, ECI2, PDIA3, CYP51A1, AHCTF1, LPIN1, SCYL1, GNPDA1, ZBED5, H2BC11, PSG6, JAK1, TRPT1, PLCXD1, HOXD8, TRIP13, ACLY, GOLGA7, CLPB, TSG101, BET1, GJB3, IPO7, TXNIP, ISG20, LYSMD2, CDKN1B, PSMD8, CSNK1G1, SNRPD3, SAAL1, RNF135, ATXN7L3B, COG4, TMEM14B, PIGP, WNK4, MCF2L, TYW3, ENDOG, SIGMAR1, ALDH2, PERP, FBXL4, ZDHHC12, S100A14, MEA1, RASSF7, PXYLP1, PNRC1, CHRNA5, MEF2A, CRELD2, STAT5B, PATJ, SSX7, C4BPA, ATP5PF, PTCD3, CAV1, TNFRSF10B, FLYWCH1, SCML2, ATP5IF1, FAM13A, ASNS, HERPUD1, OSBP2, CYB561A3, ADAMTS1, TMEM14C, YARS2, TRMT10A, PROSER2, MRPL44, PHETA2, BTG1, CHURC1, MAFK, LAPTM4A, SLC35E1, CYBRD1, QSOX2, UBE2D1, MRPL53, PCOLCE2, SINHCAF, GPRC5A, KRT17, MUTYH, AGFG1, EBNA1BP2, NUCLEOLIN, PML, CKAP4, TPRN, RPL10, RYBP, HDDC3, CDK2, HDAC2, CCDC121, CALU, INTS3, OASL, STX5, ACOT9, HSPA5, STOML1, INIP, SGO2, PSG7, WDR18, UNC13B, PABIR1, HNRNPR, POLR2L, MMUT, GUCD1, NBR1, B3GALT6, RAB10, GNB1, SLX9, SNX17, BCL6, GARIN5A, H2AC25, MAL2, LZTFL1, SEC23A, NOAZFP, SSX4, CDC123, ZDHHC7, CCNE2, COPZ1, CASP4, GMPPB, PALS1, ABHD10, TGFB1, C2orf69, VPS26C, EMP1, NIPSNAP1, SEC14L1, GNPTG, ATP5MK, STK24, TJP3, DNAJA1, FXYD5, RHOQ, RCHY1, KRT14, KRT16, NRM, NUP54, CCDC34, SLC12A8, SRD5A3, POP5, PRSS16, ZMAT5, STYXL1, ZFTRAF1, PXMP2, MRPL47, SCAND1, APRT, NCAPH2, PSG2, F8A3, SDR39U1, GPS2, TULP3, MTRR, NUP88, TALDO1, IQCK, GPM6B, CBX6, GPD1L, LENG9, H2BC5, HES2, NUDT12, EXOSC1, RHBDD3, CCDC102A, CEBPA, PRDX2, PARP6, CCDC97, RHOD, C3, TRIM41, TMEM50A, SNAI2, UBXN2A, MRPS16, SEC22C, ATXN1, KRT18, PPIAL4A, CTSC, ALG9, MYB, ELAVL2, ICAM1, RAB42, PIERCE1, ZFAND1, LRRC59, DNAJC15, EIF4EBP3, KLF2, ASTE1, EIF5A2, BRD9, ADARB1, ZDHHC4, FSTL3, ANXA2, HARS2, DCUN1D2, CCDC85B, PC, NUDT3, EMC7, PTPN11, SEC11A, ISOC1, LAMTOR3, COQ5, SMNDC1, HOMER3, SESN2, PDHX, SACS, KMO, RBM23, TUBB4B, LGALS9B, USP46, ARPC5, ANKHD1-EIF4EBP3, LGMN, THEM6, RNASEH2A, MCAM, SH3KBP1, NEDD4L, EIF4B, NTAN1, AMDHD1, LYRM7, NUAK1, PBX3, DAZAP2, PSMB2, NUPR1, CREBL2, TMEM106C, TRIM37, NIPA2, BDNF, POLE3, KIAA0513, TWSG1, UEVLD, RECQL5, RFK, SPAG16, CYB5D2, SGCE, TAF2, IFT43, RWDD4, MRPL35, PRKCE, LCN15, TUBB6, NOL8, KRT83, FKBP4, H2AC15, EVA1C, MIEF2, TMEM263, LBR, SMG5, GAGE1, KIFAP3, SPSB2, CD83, ALG13, FJX1, PRPF38A, SLC19A2, SNAPIN, PPT1, PSMB7, IL13RA1, RPA3, FASTKD2, NMRAL1, GDAP1, MRFAP1, PNPT1, MTFP1, TARP, MRPL40, FLVCR2, PIH1D2, C6orf47, DYNLL2, BECN1, TIMMDC1, VDAC1, RPS20, SKA3, RAD9A, NDUFB11, ADO, DLD, NDUFS4, CCN2, NUBP2, MBD1, MICA, NUDT2, VANGL1, PLIN2, MYT1L, CCND3, UHMK1, TOMM20, H2AC13, INTS12, NOMO2, ASRGL1, RBMS1, HMBS, EOGT, ZNF267, GPANK1, KLHL27, HSPB8, H2BC1, G2E3, NUDT14, ALYREF, SRSF2, FADD, SECISBP2, ATPAF1, PMP22, PSME3, MED1, TNFSF13, ING3, BOLA1, ARMH3, NECTIN1, CCDC9B, PLAUR, EPB41L1, FKTN, SIK1, C1orf74, SLC25A20, CPSF3, FBXL15, SNCG, MYO19, PSG11, SUGP2, NME2, ALDH3B1, SQLE, LACTB2, SLC25A13, ZNF559, PPEF1, METTL18, NMD3, MOV10, MNT, ZCRB1, S100A6, PAICS, SYAP1, HYAL1, ERLIN2, AP4B1, POLA1, RPUSD3, PRMT1, PVR, DNAJB11, NEDD9, U2AF1, UBXN1, IMP3, NHS, BANF1, MAT2A, HYPK, MPI, PSG3, RAB5C, MKNK2, DUSP4, PLAGL1, FBXO17, TCIM, ATP5MJ, RPP25L, EMP3, ANTXR1, NUDT18, SCCPDH, EHBP1, AGPAT3, H4C15, WDR4, B4GALT2, SETD7, ADSS1, SOCS3, LETMD1, NUMBL, FAM216A, IDH1, MCUR1, MCAT, H2AC8, NDC1, PLPP3, CLOCK, ALKBH6, S100A11, CAPN2, MTHFD1L, RAP1GAP, RRM2, RNASEH2C, CTIF, CALR, TAF9B, SKIDA1, SRPK1, IL27RA, ENTPD7, IGSF8, C7orf25, NFIB, DTYMK, DPY30, OLR1, DSN1, DCTN3, BCAP31, AMY2B, RNFT2, CKM, S100P, ACOT13, MOCS3, PGBD4, NAXE, H1-2, FAM53A, CHAC2, SMC3, LURAP1L, TNS1, AUP1, RANBP1, ABHD3, PHGDH, IKBIP, SRSF4, B4GALT7, PTP4A1, RRAGA, MTHFS, RIOK1, BMP4, DNAJC2, ZP3, KRT80, BCS1L, NR4A3, TMEM230, THRA, TLE2, ITPRIP, BAIAP2L1, ARF3, ACBD6, TUBB, SURF1, QDPR, RDH5, TAP1, SPATA17, PDE3A, SLC2A4RG, CD9, TP53RK, PTGFRN, ALDH5A1, DNAJC4, CHLSN, KANK2, SLFN12, SDHB, ROMO1, TMEM59, KREMEN2, GTPBP8, CBX7, BAG1, NT5E, SPAG1, CIAO2B, THOP1, ZXDC, FOXP1, LRP4, GUCY1A2, SMUG1, MRPS30, EEF1E1, ARHGAP26, SYNM, LMAN2, DHRS7B, TMED5, ARHGAP28, IREB2, CEBPB, TNS3, JMJD8, UFSP1, RANGRF, H1-10, TBC1D2B, PSMD1, BOLA3, CCDC127, H3-3B, NOMO3, CSNK1E, DPYSL2, CHORDC1, PRMT6, H3C10, CD63, REPS1, TMEM181, TMEM101, GTF2H3, CUEDC2, ZNF28, CCNE1, POLR2G, USE1, MRPS33, IQCH, DNASE1L1, COPS7A, ETFB, OXSR1, MED28, KRT8, CSRP1, HAUS4, MPPE1, STAU2, GOLT1B, PTBP2, SLC25A11, RPL13A, ITPA, TINF2, MB, SPINK4, NPB, CRKL, BLVRB, GMDS, BIN1, WDR75, DHFR, MMD, H2AC20, INF2, DUSP8, ATP6V1C2, CD276, HEBP2, SFT2D3, H2BC15, GINM1, CDT1, MAPK1IP1L, NCDN, REEP3, PSG5, NCLN, MED11, WDR44, C3orf52, COMMD8, ITGAV, BACE2, DDT, TLK2, BCCIP, NDUFB1, PAK2, SLC39A14, ATP6V1A, RING1, TMEM38B, SEC61B, CREB3L4, ELP2, HOXA13, SFR1, H4C16, ZNF397, SORBS2, SPRYD7, CGA, SKP2, CCL5, TMEM139, ZNF32, TFF1, FKBP1A, OXLD1, SOD2, HS1BP3, PELI3, CCNB1IP1, BOD1L1, ENHO, SHISA5, PLPP2, TENT5C, ANKRD13C, PSMA4, DOK1, MAP1LC3B, NMI, MLX, DYNC2I2, NIP7, TRIM14, KRT24, PDCD4, PBDC1, SNRPB2, MAGED2, SNX6, SLIRP, RNF5, GATB, SOAT1, CD44, DHRS4L2, CWC15, LYPD3, EGFLAM, TRAPPC4, TXN2, KIF13A, PHF5A, BLOC1S4, PALLD, CLEC2D, SLC41A1, SEC24D, APEX1, PCLAF, TEAD4, MPP7, TOMM40L, MDP1, IL33R, CSTF2T, FIBP, PCTP, CFAP36, H2AC7, MIS12, DRC9, FDFT1, FOLR2, YOD1, INTS10, MAN2A1, TMEM205, ERLIN1, IFT88, HTRA2, HMGB2, SSX1, CFAP45, ACY1, MAP7, SETD6, PHF10, PCDH7, P4HA1, ZNF554, RPL13, BTN3A1, YBEY, ZNF839, NR1H3, STEEP1, SPOP, GCLM, SLC7A11, ROR1, RAD51D, POLR2I, EVL, SYNCRIP, IGIP, DEPTOR, RRAS, ANO2, DCPH1, PGM2, CCHCR1, IFIT2, DMAC2, GCNT2, SRGAP2, PPP2R2A, SPRYD4, CXXC1, GXYLT1, DDB2, MOB1A, UCK1, MELTF, EXOSC8, XPR1, TP53I3, SLC7A6, RFC1, KNTC1, FUCA2, POMP, CDC42EP3, TLN2, EPB41L4B, VRK1, WSB2, LARP4, BCDIN3D, ENTPD6, MTPN, AAMDC, ATP6V1F, C19orf25, RPAIN, SH3BGRL3, SLC25A35, PSMA6, ETFRF1, PEX11A, TMEM158, RPP40, METTL25B, MSH5, PASK, PPP1R11, SBF1, VRK2, PON1, UQCR11, GABARAP, SYBU, F8A1, HPRT1, PRDX1, GALNT6, NDUFA13, VAMP4, CRLS1, F11R, ZNF24, IL6, CD55, TTC19, HSP90B1, MYDGF, MAP3K3, GKN2, CPTP, AKIRIN1, LOXL2, CASP5, AP3S2, BTF3L4, KCTD11, DDX3X, MTF2, MARCKS, PTGER4, BORCS8, BIRC5, YME1L1, GABARAPL1, PSG4, NSF, UBE2E3, LAMA1, SLC25A37, CSDE1, DUS4L, NOP9, EDN1, TMEM203, GSTZ1, TRMT6, SEMA4B, TSPAN31, CDK9, H2AC14, MAP3K20, OSTC, H1-3, SNCA, AMMECR1, RPL23A, SRGN, SFT2D2, GSDME, ZNF773, CRYAB, PHF7, UCKL1, WASHC3, BTN3A2, ANO10, OAT, SLC41A3, YIPF5, GUSB, H2AC4, MED22, AMY1C, CES3, TNNT1, RUNDC1, CYP11A1, DSTN, BNIP3L, MTRES1, COMMD4, BORCS6, FUBP1, BORCS7, MTPAP, MT1F, HNRNPD, FANCA, PHYH, NF2, TRMT112, WFDC1, BMP6, VGLL4, RNF130, PYCR3, TNNC1, PRG2, TOMM6, UBALD2, COQ9, DDIT4, ORC2, FNDC3A, PMM1, SNN, PYCR2, ZNFX1, RAB1A, DUSP3, GFM1, DBNL, PARD6B, ANKRD2, GAS1, SOWAHC, VPS4B, RAB8A, PEX16, NEIL3, MIER1, EPOR, SSR1, XRCC1, SMS, ODC1, MMACHC, GTF2IRD2, HCFC1R1, TAF5L, FGFBP1, DNAJB9, TSPAN8, CT83, NPC1, MICOS13, NUS1, ADPRHL1, SMAD6, EEF2KMT, GRPEL1, SUN2, HLA-DMA, ACSL5, FAAP24, CPEB1, PAXX, EIF2D, WWC1, KITLG, CCDC80, H2AC19, CLNS1A, NABP2, COMMD6, SNAPC5, H2BC21, ATF7, DAB2, MANF, CTSL, RELB, PSMD11, H2BC14, ASB9, SLX1B, CFAP119, NLRX1, STARD3NL, NCBP2, SELENOM, ARHGEF39, ITGA2, CTAG2, ID2, SPINT2, LNX2, GSTT2, DNAJC13, BMP2, C5orf22, HMGCS1, CD82, ZNF587, UNG, CMC4, NOG, EID2B, GTF2E2, NR2C2AP, UAP1, USP14, B3GALNT2, ZDHHC18, SWSAP1, ALDH1A3, MGP, YWHAB, EXO1, SLC50A1, PROCR, HS2ST1, BLOC1S2, RBM15, ATP1B3, HSF2BP, DDAH1, ABCC6, HTATIP2, ANKRA2, TUBG2, SLC35A3, SSU72, P3H4, CSGALNACT1, VCX3B, ATP6V1G1, PRKRA, GAN, TRIM47, EED, AIDA, GLRX3, MST1R, H4C9, WLS, EI24, TLE6, DHRS4, ZBTB18, SYT15, CKB, SEC11C, MSMO1, DDX21, PLIN3, MOSPD1, SCLY, ZNF524, DECR2, NPRL2, ITGB1, ACSL3, YPEL5, CHMP1B, FAHD1, MR1, TNPO1, KRT86, H2BC12, CHTOP, COQ8A, CPT1B, ABCC5, RNF113A, MTRFR, SSBP1, MRPL20, CTSV, ATRAID, CRIP2, SNX25, ANXA3, TMEM179B, MRPS9, GATD3, ZNF211, TUBB3, DENND5A, ASIC4, SERPINE2, C1orf122, RPN1, VAMP5, RMI1, CCDC78, EID2, PARVA, RFC4, ST6GAL1, ARNT2, EMC3, CSAD, ZNF138, JMJD4, BHLHE40, PSME3IP1, KGD4, ERG, ORC6, IFT22, RBFA, DYNLT2B, PNRC2, PON2, HEATR5A, TPR, TNFRSF12A, TMEM248, ISCA2, CDK12, HDAC4, PSG8, CISD1, TSACC, INPP5K, SCD, OCIAD1, POLD4, SLC35B4, PDLIM7, FLVCR1, PXDC1, F8A2, RBM25, FNBP1, DNAJC1, ISCA1, CAMK2N1, GRSF1, SEH1L, TMCO6, FLAD1, GOLM1, NECAP1, MICB, ZNF226, SCHIP1, GNB5, MPHOSPH10, MRPL10, RTL6, LRATD2, SDF2, SCARB2, NDST1, HSD17B8, POLR2B, TUBE1, AP2A2, MDFIC, LMO4, SNRNP27, AP5S1, RCN3, KIAA0825, PAQR4, ELOVL3, CARNMT1, GALT, CDC40, LDLR, CHST3, F8, PDIA5, ZNF521, CRYBG3, ARPP19, NOP53, CNOT2, MSH2, EID1, RGS7, PXN, SMAD2, USP9Y, BCAS4, TADA3, ATP6V0B, ERGIC2, RPL34, TMEM147, AKTIP, GALNT1, PSENEN, C1orf35, ABHD15, MARCHF9, MRPS12, CSTPP1, NEK8, TXNDC15, CCDC90B, OMA1, TRAP1, TIAL1, NPL, SLC9A6, TRMT11, CUTC, SNRNP25, TRH, TAF8, SLC43A3, TRAPPC5, KATNAL1, SH3PXD2B, CHMP4A, CASP1, DNM1L, ZNF358, IL10RB, G6PC3, YEATS4, NOP58, TUBB2A, DHFR2, ITGA3, CCL26, IRS2, MANEAL, LEPROT, HAGH, HOXB7, CASP9, DCTN2, UBE2Q1, SUZ12, MLEC, SPHK2, EPHA2, RNF141, AKR7A2, IDNK, COA4, NUTF2, MAPK3, MORF4L2, PABIR3, MRPL17, IGFLR1, SLC25A45, MRPL49, TMEM123, LY6D, RMI2, SUMO2, FCSK, ANKRD27, NT5C, ASTN2, GPX4, SUCLG2, AKIP1, PPIL4, CMTM4, TOP2A, USF2, MAPKAP1, KCTD12, RPL41, MTG1, TAGLN2, PARPBP, AK1, SAR1B, HKDC1, CUL5, VPS54, MYCBP, HYKK, LSM1, IGF1R, CNOT10, TCFL5, SKAP2, CLCN4, HIP1, DNPH1, CREG1, MED13, GFPT1, KLHDC2, RNF149, TSEN2, MAPK4, SSX4B, CDK5RAP3, CTH, SLC5A11, TOB2, RPS6KA3, SMOC1, RABL2B, H2AC21, RAMAC, LYRM2, TAF10, TRNAU1AP, INHBB, PPCDC, ATF4, PIN4, IFITM1, OPTN, RPS19BP1, IQCC, LRIF1, TBCC, SMIM14, SAT2, RMND5B, CA11, CEP135, CCN5, SPRTN, LRRC23, CARD16, KTN1, ITGB5, PPIB, CTDSP2, VCL, MAMDC2, PPHLN1, BRCA1, PSG9, HPD, TMEM33, FUBP3, NAGK, TM4SF19, RPL10L, WIPI1, NIFK, WNT10B, FAM24A, MICALL2, DERL1, EMG1, HNRNPH1, MZT2B, ARHGAP11A, AFMID, TST, MTHFSD, C17orf58, PPP1R3C, BPHL, FRAT1, DIP2A, NUFIP2, PCGF6, LIMCH1, SDSL, FASTKD3, EME1, CCDC91, TEDC2, AK2, DSTYK, TTC9C, CMTR1, SNRPG, STRIP1, RNF167, HSPA14, CPEB4, ABHD8, EIF4EBP1, RPLP0, RAB24, KRT35, FANCF, CDK2AP1, TMED7, WDR83, H3C4, ALG14, CENPS-CORT, TAF12, GCHFR, LYRM9, PRSS23, IMPA2, ETF1, COX10, MPC2, DIDO1, TPT1, FAM8A1, KLC1, PSMD6, JAZF1, PRKCI, PAPSS2, GRAMD1B, RFC2, GSTM3, FOXN2, RRBP1, DSG2, TYMP, TRAPPC6A, MRPL12, CDNF, KLF4, PAM, NPEPL1, BKGD, PRDX4, C2orf15, NDUFB5, BUD23, TTC7A, MRPL3, CDKN2C, ZNF611, C12orf57, NECTIN2, KCNMB4
